Gene lists read by software from the paper's tables and supplementary files (Rummagene). Names were converted to human gene symbols, whatever the organism studied; row order is not kept.

Genes (1818): A4GALT, AASS, ABAT, ABCA1, ABCA10, ABCA12, ABCA13, ABCA2, ABCA5, ABCA7, ABCA9, ABCB1, ABCC1, ABCC11, ABCC12, ABCC3, ABCC5, ABCC6, ABCD4, ABCG1, ABCG2, ABCG4, ABHD3, ABHD4, ABLIM3, ABTB2, ABTB3, ACAT2, ACE2, ACER2, ACHE, ACOT11, ACOX1, ACSF2, ACSL5, ACSL6, ACTR3C, ACVR1C, ACVR2B, ADA2, ADAM23, ADAMTS14, ADAMTS4, ADAMTS7, ADCY1, ADCY6, ADD2, ADGRB1, ADGRF3, ADGRF4, ADGRF5, ADGRG1, ADGRL1, ADGRL2, ADHFE1, ADM, ADORA1, ADORA2B, AFAP1L1, AFAP1L2, AFF1, AFP, AGAP2, AGBL5, AGPAT4, AGRN, AGTR1, AGTRAP, AHCYL2, AHNAK2, AIF1L, AKAP1, AKAP19, AKTIP, ALB, ALDH1A2, ALDH1A3, ALDH3A2, ALDH4A1, ALDH5A1, ALOX12B, ALOX15B, ALOXE3, ALPK2, ALPK3, ALS2CL, AMDHD1, AMER1, AMOTL1, AMPD3, ANGPT4, ANGPTL2, ANGPTL4, ANKEF1, ANKRD1, ANKRD13B, ANKRD29, ANKRD33, ANKRD34B, ANKRD36C, ANKRD53, ANO2, ANO4, ANO9, ANXA8L1, ANXA9, AOC2, AP1S3, APAF1, APLF, APLN, APLP1, APOBEC2, APOBR, APOD, APOE, APOL1, APOL3, APOL6, APP, AQP3, ARAP1, ARFGEF1, ARHGAP25, ARHGAP26, ARHGAP27, ARHGAP29, ARHGAP32, ARHGAP40, ARHGAP42, ARHGAP44, ARHGAP45, ARHGDIB, ARHGEF26, ARHGEF33, ARHGEF37, ARHGEF6, ARID3B, ARL11, ARL8A, ARRB1, ART3, ASCL2, ASTN1, ATG16L2, ATG2B, ATP13A3, ATP1A1, ATP1A4, ATP1B2, ATP6V0A4, ATP8A1, ATP8B4, ATRN, B2M, B3GALNT2, B4GALNT2, B4GALNT3, B4GALNT4, BAAT, BAIAP2L1, BAK1, BBS1, BBS7, BCAM, BCAN, BCL2A1, BCL2L11, BCL2L13, BCL3, BCL7A, BCLAF3, BCO2, BCOR, BCR, BDKRB2, BEST3, BICDL1, BIRC3, BLACAT1, BLCAP, BLNK, BMP1, BMP8A, BMPER, BOC, BOD1L1, BPTF, BRINP2, BRPF1, BSN, BTBD19, BTC, BTN2A1, BTN3A1, BTN3A3, BTRC, C16orf46, C18orf21, C1GALT1, C1QL3, C1QTNF1, C1QTNF12, C1R, C1S, C1orf116, C1orf226, C2orf92, C3, C3orf62, C5AR1, C6orf58, C7orf57, C8B, CA13, CA7, CABP7, CABYR, CACHD1, CACNA2D2, CACNB4, CADM3, CADPS2, CALCOCO1, CAMK2A, CAMK2B, CAPN3, CARD10, CARD14, CARD18, CARD6, CARNS1, CASKIN1, CASP1, CASP10, CASP8AP2, CBFA2T2, CCDC13, CCDC136, CCDC146, CCDC24, CCDC28A, CCDC3, CCDC69, CCL3, CCNA1, CCNO, CCR1, CCRL2, CCS, CD1D, CD200, CD58, CD79B, CD82, CD83, CDH10, CDH24, CDH3, CDHR1, CDIP1, CDK18, CDK5RAP3, CDK6, CDKAL1, CDON, CDS1, CDSN, CEACAM1, CEACAM19, CEL, CELF6, CEP164, CEP170B, CEP43, CERS4, CERS6, CES2, CES4A, CFAP107, CFAP206, CFAP251, CFAP44, CFB, CFH, CFI, CFLAR, CGB7, CGN, CGNL1, CGRRF1, CHAD, CHD6, CHMP4C, CHRM4, CHRNA3, CHRNA6, CHRNA9, CHST11, CHST14, CHST2, CLDN15, CLEC17A, CLIC5, CLIC6, CLMN, CLP1, CLSTN3, CMIP, CMPK2, CMTM2, CMTM4, CMTM7, CMYA5, CNGB1, CNIH4, CNNM1, CNNM3, CNNM4, CNTN1, CNTN2, COL14A1, COL17A1, COL18A1, COL19A1, COL21A1, COL24A1, COL27A1, COL4A3, COL4A4, COL4A5, COL4A6, COL7A1, COQ8A, CORO1A, CORO2A, COXFA4L3, CPLX1, CPM, CPNE5, CRACD, CRACR2A, CRACR2B, CRB2, CREB5, CRISPLD2, CROCC, CROT, CRTAC1, CRYBA1, CRYBG2, CRYBG3, CSF2, CSF2RB, CSF3, CSMD3, CSNK1G1, CST11, CST2, CST3, CST4, CSTA, CTH, CTNNBIP1, CTR9, CTSS, CTSV, CX3CL1, CXADR, CXCL1, CXCL10, CXCL11, CXCL14, CXCL16, CXCL2, CXCL3, CXCL5, CXCL6, CXCL8, CXCR4, CYFIP2, CYLD, CYP1A1, CYP1B1, CYP27B1, CYP2J2, CYP2S1, CYP4Z1, CYSRT1, CYTH1, DAAM1, DAB2IP, DACH1, DAPK1, DAPP1, DBH, DBNDD1, DCAF5, DCLK1, DDIAS, DDO, DDR1, DDX11, DDX60, DDX60L, DEF6, DGAT2, DGKH, DGLUCY, DIPK2A, DKK3, DLX3, DMBT1, DMKN, DMTN, DNAAF11, DNAAF3, DNAH1, DNAH11, DNAH2, DNAH6, DNAI3, DNAJB5, DNAJC6, DNASE1, DNM3, DOCK4, DOCK6, DOK3, DOP1A, DPYSL4, DPYSL5, DQX1, DRAXIN, DRC11, DRC2, DRP2, DSG3, DTX2, DUOX1, DUOX2, DUSP15, DUSP18, DYNC2H1, DYNLL2, DYNLT4, E2F2, E2F8, EAF1, EBF1, EBI3, ECE1, EDA, EDAR, EDN1, EDNRB, EEPD1, EFCAB5, EFHC1, EFNA1, EFNA5, EFNB1, EFR3B, EGFLAM, EGFR, EGR1, EHF, EI24, EIF2AK3, ELF3, ELL3, ELMOD1, ELOVL7, EME2, ENC1, ENDOD1, ENGASE, ENTPD1, ENTPD3, EOMES, EPB41, EPB41L4B, EPG5, EPHA10, EPHB2, EPHX1, EPHX2, EPN3, EPOR, EPPK1, ERAP1, ERAP2, ERN1, ERO1B, ERVMER34-1, ERVV-2, ESM1, ESPN, ESRP1, ESRRB, ETV3, ETV4, ETV7, EXO5, EXOC3L1, EXOC3L2, EXPH5, EXT2, EYA1, F10, F11R, F3, FADS3, FAM107A, FAM110A, FAM111B, FAM117A, FAM13C, FAM149A, FAM169A, FAM181A, FAM193B, FAM219A, FAM234B, FAM241B, FAM53B, FAT1, FAT2, FAXDC2, FBF1, FBLN2, FBXL17, FBXL6, FBXO2, FBXO22, FBXO41, FBXO44, FCGBP, FDX1, FERMT1, FEZ1, FGD3, FGD6, FGF11, FGF17, FGFBP1, FGFBP3, FGR, FHAD1, FKBP5, FLG, FLNB, FLNC, FLRT3, FLVCR1, FLVCR2, FNDC1, FOLR3, FOSL1, FOXL2, FOXO6, FOXP2, FOXS1, FRMD1, FRMD5, FRMPD1, FRMPD2, FRRS1L, FRZB, FSIP2, FSTL4, FUT1, FYB1, FYCO1, GAA, GABRE, GAK, GALE, GAMT, GAN, GANC, GAREM2, GAS2L2, GATM, GCH1, GCHFR, GCLM, GCN1, GCNT2, GCNT3, GDF9, GGT1, GGT6, GGT7, GHR, GID4, GIT1, GJA3, GJB3, GJB5, GLB1L, GLDC, GLS2, GM2A, GNA14, GNGT2, GNPTAB, GNRH1, GOLGA7B, GOLGB1, GOLPH3L, GOLT1A, GPATCH2L, GPC4, GPR143, GPR155, GPR160, GPR173, GPR37, GPR37L1, GPR62, GPR78, GPRC5B, GPRC5C, GPX3, GRAMD2A, GRAMD4, GREB1, GRHL1, GRIP1, GRIP2, GRM2, GRN, GSDME, GUCA2B, GUF1, GXYLT1, H1-2, H2BC11, H2BC21, H2BC5, H3C4, H4C8, HAND1, HAP1, HAPLN4, HAS3, HBEGF, HCLS1, HCN4, HECW2, HEG1, HELLS, HELZ, HELZ2, HEPACAM, HEPHL1, HERC5, HERC6, HES2, HFE, HHATL, HID1, HIP1R, HIVEP2, HIVEP3, HLA-A, HLA-B, HLA-C, HLA-DMB, HLA-DOA, HLA-DOB, HLA-DQB1, HLA-DQB2, HLA-F, HLA-G, HOGA1, HOMEZ, HOOK1, HORMAD1, HOXB13, HOXC11, HOXC13, HPSE, HPX, HR, HROB, HS6ST3, HSD11B2, HSD17B2, HSPG2, HTR4, HTRA4, HYAL1, ICAM1, ICAM2, ICOSLG, IDS, IDUA, IFI27, IFI6, IFIH1, IFNAR2, IFNLR1, IGF2, IGF2R, IGFBP2, IGFN1, IGSF9, IGSF9B, IKZF2, IKZF4, IL12RB1, IL13RA1, IL13RA2, IL16, IL17RA, IL18, IL1A, IL1B, IL1RAP, IL1RN, IL20, IL20RB, IL22RA1, IL23R, IL2RG, IL32, IL33R, IL36G, IL6, IL7, IL7R, INO80D, INPP1, INPP5D, INPP5J, INSC, INSYN2A, INTS6L, IP6K3, IPO13, IQANK1, IRAK2, IRAK3, IRF1, IRF2, IRF5, IRF6, ISG20, ISM2, ISOC1, ITGA3, ITGA6, ITGA7, ITGB3, ITGB4, ITGB7, ITGB8, ITIH5, ITM2A, ITPKB, ITPR1, ITPR2, ITPR3, ITSN2, IVL, JADE3, JAG2, JPH1, JPH4, JUP, KAT2A, KAZN, KBTBD8, KCNA2, KCNA3, KCNAB2, KCNF1, KCNG3, KCNH4, KCNIP2, KCNJ12, KCNK1, KCNK10, KCNN3, KCNQ3, KCNQ4, KCNT2, KCTD1, KCTD11, KCTD12, KCTD19, KCTD4, KDM7A, KDR, KIAA0040, KIAA0319L, KIAA0753, KIAA0930, KIAA1671, KIF1B, KIF21A, KIF21B, KIF27, KIF3B, KIF5C, KIZ, KLF4, KLHL12, KLHL2, KLHL3, KLHL34, KLHL6, KLK5, KLRC1, KLRG2, KMT2A, KMT2C, KMT2D, KPLCE, KRABD3, KREMEN1, KREMEN2, KRT14, KRT15, KRT33A, KRT5, KRT6A, KRT7, KRT71, KRTAP3-1, KY, KYNU, L3MBTL1, LACC1, LAMA3, LAMB1, LAMC3, LAMP3, LAPTM4B, LAPTM5, LARGE1, LARS2, LAT2, LCAT, LCE1C, LCE1E, LCE1F, LCE2A, LCE2B, LCE4A, LCE6A, LCN15, LCOR, LCP1, LDB1, LDLRAD1, LFNG, LGALS3BP, LGALS9C, LGALSL, LGI3, LGMN, LGR4, LHFPL6, LHX1, LHX6, LIF, LIG1, LIMK2, LIPG, LMBRD2, LMCD1, LMTK2, LNPEP, LNX2, LONRF3, LOXL1, LPAR3, LPCAT3, LPIN3, LPXN, LRBA, LRG1, LRIG1, LRP1B, LRP2, LRRC10B, LRRC36, LRRC61, LRRC74B, LRRC75B, LRRC8B, LRRTM2, LSP1, LSR, LTB4R, LTB4R2, LTBP3, LTF, LUZP1, LYNX1, MAB21L2, MAFA, MAFB, MAN1A1, MAN2A1, MAN2B1, MAOA, MAOB, MAP1A, MAP2, MAP2K4, MAP3K13, MAP3K21, MAP3K9, MAP7, MAP7D2, MAPKBP1, MAPRE3, MARCHF8, MARCO, MARVELD2, MAST4, MAT1A, MBD5, MBNL3, MCAM, MCC, MCF2, MCF2L2, MCOLN2, MCTP1, MDFI, MDN1, MED12L, MED23, MEDAG, MERTK, MFAP2, MFSD2A, MGME1, MICALL2, MICB, MID1, MID2, MIDEAS, MINDY1, MIP, MLEC, MLF2, MLXIP, MMD, MMP19, MMP21, MMP9, MMRN2, MMS22L, MNMIP1, MOB3B, MOB3C, MOCOS, MOCS1, MOK, MON2, MPZL2, MPZL3, MREG, MRGPRX3, MRGPRX4, MROH6, MRPL39, MST1, MTO1, MUC19, MUC2, MUC3A, MXI1, MYL7, MYO10, MYO15A, MYO15B, MYO19, MYO1A, MYO1G, MYO6, MYOCD, MYPOP, MYRF, MYT1, N4BP3, NAALAD2, NAB1, NADSYN1, NAGK, NANOS1, NAPB, NARF, NATD1, NCCRP1, NCF2, NCR3LG1, NDNF, NDRG2, NDRG4, NEB, NEBL, NECTIN1, NEDD4L, NEIL1, NEK11, NETO1, NETO2, NEU3, NEURL1, NEURL3, NFAM1, NFASC, NFATC2, NFE2L1, NFE2L3, NFIB, NFKB1, NFKB2, NFKBIA, NFKBIE, NFKBIZ, NFRKB, NGFR, NHLH2, NHSL1, NHSL3, NIM1K, NINJ1, NIPAL4, NKD1, NKX2-5, NKX3-1, NLGN2, NLRC3, NLRP1, NLRP3, NMRK1, NNAT, NNT, NOCT, NOD2, NODAL, NOM1, NOMO1, NOMO3, NOPCHAP1, NOSTRIN, NOTCH3, NOTO, NOX5, NPNT, NPTXR, NR2C2AP, NRCAM, NRGN, NSG1, NT5C1B, NTF4, NTN1, NTRK1, NUDT10, NUP160, NUP210, NYAP1, OAS2, OAS3, OASL, OBSCN, OSBPL6, OSBPL7, OSMR, OSR1, OTOGL, OTP, OTUD4, OTULINL, OVCH2, P2RX5, P2RX6, P2RX7, P2RY1, P2RY2, P4HA2, PADI3, PADI4, PADI6, PAIP2B, PAK1, PAK3, PALMD, PANK3, PANX1, PAPLN, PAPPA2, PAQR7, PAQR8, PARP12, PARP14, PARP2, PARP3, PASK, PATL2, PAX5, PC, PCBP4, PCDH12, PCDH19, PCDHGA10, PCDHGA11, PCDHGA12, PCDHGA4, PCDHGA7, PCDHGB4, PCDHGC4, PCDHGC5, PCLO, PCSK1N, PCSK9, PCYOX1, PDE1A, PDE1B, PDE2A, PDE3A, PDE4DIP, PDE6A, PDK3, PDK4, PDLIM1, PDPN, PDZD2, PDZK1IP1, PEG10, PEG3, PFKFB4, PGAM2, PGAP2, PHACTR1, PHACTR3, PHETA1, PHEX, PHF7, PHF8, PHLDB3, PHOSPHO1, PHYHIP, PHYHIPL, PI4KB, PIK3CD, PITPNC1, PITPNM2, PKD1L1, PKDCC, PKLR, PKNOX2, PKP1, PLA2G15, PLA2G4C, PLA2G4D, PLAAT4, PLAC9, PLAGL1, PLCD1, PLCD4, PLCG2, PLCH1, PLCH2, PLCL1, PLCL2, PLCXD2, PLD1, PLEKHA1, PLEKHA5, PLEKHA7, PLEKHG1, PLEKHG5, PLEKHH1, PLEKHM3, PLEKHO2, PLIN2, PLIN4, PLLP, PLS1, PLXDC1, PLXNA3, PMEPA1, PMFBP1, PML, PMS2, PNOC, PNP, PNPLA4, PNPO, PODNL1, PODXL, POFUT1, POLH, POLM, POLR1A, POLR1C, POLR1G, POLR2A, POM121, POM121C, POMZP3, PON2, PON3, POPDC1, PORCN, PPARD, PPARGC1B, PPFIA4, PPIF, PPL, PPM1E, PPP1R13B, PPP1R14C, PPP1R9A, PPP2R2B, PPP2R2C, PPP4R4, PRAC2, PRCD, PRCP, PRDM1, PRDM15, PREX1, PREX2, PRF1, PRICKLE2, PRICKLE4, PRKACA, PRKCD, PRKCH, PRKD2, PRKX, PRMT2IP, PROB1, PRODH, PROM2, PROS1, PROSER2, PROSER3, PROX1, PRPSAP2, PRR14, PRR29, PRR9, PRRG4, PRSS8, PRUNE2, PSD4, PSMB9, PSME2, PSORS1C1, PSORS1C2, PSTPIP1, PTAFR, PTGER3, PTGER4, PTK2B, PTPN22, PTPN3, PTPN4, PTPRB, PTPRE, PTPRJ, PVR, PVRIG, PXDNL, PXYLP1, PYGL, PYGO1, PYROXD2, QPRT, QTGAL, RAB11FIP1, RAB29, RAB36, RAB38, RAB39B, RAB3IP, RAB6B, RABGAP1L, RAD50, RAD54L2, RAET1L, RAI2, RALGAPB, RALGDS, RANBP3L, RAPGEF3, RAPGEF4, RAPGEF5, RASD1, RASEF, RASSF10, RASSF5, RASSF6, RBM17, RBM19, RBM33, RBM38, RBM46, RBP3, RBP4, RBPMS2, RD3, REEP2, REL, RELB, RELL1, RET, RETREG1, RETSAT, RFK, RFTN2, RGCC, RGL1, RGL2, RGL3, RGMA, RGS16, RGS20, RGS3, RHBDF2, RHBDL2, RHCG, RHOD, RHOU, RHOV, RHPN1, RHPN2, RIC3, RIGI, RILPL1, RIMS2, RINL, RIPK4, RIPOR3, RNASE7, RNASEL, RND1, RNF125, RNF128, RNF144B, RNF208, RNF212, RNF213, RNF43, RNPC3, ROBO1, ROM1, RORA, RPAP2, RPS6KA5, RRAD, RRAGD, RRP12, RSAD2, RSPO4, RTL9, RTN4R, RTP4, RUBCNL, RUNDC3A, RUNX2, RUSC2, S100A2, S1PR3, S1PR5, SAA1, SAA2, SACK1F, SACK1H, SALL2, SAMHD1, SARDH, SAT1, SBK1, SCAMP5, SCAND3, SCARB1, SCARF1, SCN1A, SCN3A, SCN3B, SCN4B, SCNN1A, SCNN1G, SCOC, SCPEP1, SCRIB, SDR9C7, SEC14L6, SEC22A, SEC31B, SEC61A2, SELENOP, SEMA3B, SEMA3G, SEMA4A, SEMA4B, SEMA4D, SEMA4F, SEMA6C, SEPTIN3, SEPTIN4, SERINC4, SERPINA1, SERPINA5, SERPINB2, SESN3, SETBP1, SF3A3, SFMBT1, SFN, SGSH, SH2D1A, SH2D1B, SH2D2A, SH2D3A, SH3RF2, SH3TC1, SH3TC2, SHANK1, SHANK2, SHANK3, SHB, SHE, SIDT1, SIDT2, SIPA1L2, SIRPA, SIRPB1, SIRT2, SLAMF7, SLC10A6, SLC12A2, SLC12A7, SLC13A3, SLC13A5, SLC15A1, SLC15A3, SLC16A12, SLC18B1, SLC1A3, SLC22A3, SLC23A2, SLC24A4, SLC25A27, SLC25A36, SLC26A11, SLC27A1, SLC28A3, SLC29A1, SLC29A4, SLC2A5, SLC2A8, SLC2A9, SLC30A1, SLC30A8, SLC31A2, SLC35E4, SLC35F6, SLC35G2, SLC36A2, SLC37A4, SLC38A3, SLC39A11, SLC39A14, SLC40A1, SLC41A1, SLC47A1, SLC48A1, SLC49A4, SLC4A11, SLC5A6, SLC6A3, SLC6A4, SLC6A8, SLC7A14, SLC7A2, SLC7A8, SLC8B1, SLC9A1, SLC9A8, SLC9A9, SLCO2A1, SLCO2B1, SLFN13, SLFN5, SMAD3, SMAD5, SMARCD3, SMC1B, SMCO2, SMG6, SMIM10L2A, SMPD3, SMPDL3B, SNAP91, SNCG, SNX1, SNX2, SOD2, SORBS1, SORL1, SOX7, SOX9, SP100, SP110, SPAG1, SPAG4, SPATA7, SPEN, SPESP1, SPINK5, SPINK6, SPINT1, SPNS2, SPON1, SPPL3, SPRY1, SPRY4, SPSB3, SPTB, SPTBN5, SRCAP, SRCIN1, SREBF2, SRGAP3, SRPX, SRRM2, SSH2, SST, ST14, ST3GAL5, ST6GALNAC1, STAG3, STAP2, STARD5, STARD8, STARD9, STAT2, STAT4, STC1, STEAP2, STK26, STK36, STK4, STON2, STRADA, STRIP2, STUM, STXBP6, SUGCT, SULF2, SUSD5, SUSD6, SYBU, SYK, SYNE2, SYNGAP1, SYNGR2, SYNGR3, SYT13, SYT7, TAB3, TAF3, TAGAP, TANC1, TANGO2, TAP1, TBC1D14, TBC1D9, TBCEL, TCAF2, TCN2, TDRD10, TECTA, TENM2, TENT5C, TEP1, TESK2, TEX11, TEX14, TEX15, TFCP2L1, TGDS, TGFA, TGFBRAP1, TGM2, TGS1, THAP11, THBS4, THEM5, THEMIS2, TIAM1, TIGAR, TINCR, TLL2, TLN2, TLR2, TLR3, TM6SF2, TM7SF2, TMC5, TMC6, TMEM100, TMEM120B, TMEM131, TMEM132A, TMEM139, TMEM140, TMEM151A, TMEM154, TMEM164, TMEM184C, TMEM229B, TMEM237, TMEM255A, TMEM265, TMEM37, TMEM40, TMEM59L, TMEM63A, TMEM63B, TMEM63C, TMEM64, TMEM86A, TMEM87B, TMEM92, TMPRSS11E, TNC, TNFAIP2, TNFAIP3, TNFRSF10A, TNFRSF10B, TNFRSF10C, TNFRSF14, TNFRSF1B, TNFRSF21, TNFRSF25, TNFRSF9, TNFSF10, TNFSF14, TNFSF4, TNFSF9, TNIP1, TNN, TNXB, TOGARAM2, TP53AIP1, TP63, TPCN1, TPST1, TRAF1, TRAF3, TRAK1, TRANK1, TREH, TREM2, TREML1, TRIM29, TRIM3, TRIM35, TRIM36, TRIM38, TRIM47, TRIM9, TRIML2, TRIP10, TRO, TRPM6, TSPAN10, TSPAN11, TSPAN18, TSPAN33, TSPYL2, TTBK2, TTLL6, TTLL7, TTN, TTYH2, TUB, TUFT1, TUSC2, TUT7, TXNRD3, TYK2, TYROBP, UBE2L6, UBN2, UBXN2B, UCN2, UGT2B15, UGT2B17, UNC13B, UNC45B, UNC5CL, URB1, USH1C, USP18, USP31, USP32, USP44, USP49, USP54, UXS1, VAMP5, VAMP8, VANGL2, VASH2, VCAN, VDR, VIL1, VPS13B, VPS13C, VPS13D, VSIG1, VSIG10L, VSIR, VWA2, VWCE, WASHC2C, WDFY2, WDFY4, WDR17, WDR59, WDR7, WDR91, WFDC2, WHAMM, WHRN, WLS, WNT9A, WRAP73, WWC1, WWP1, XAF1, YPEL2, YPEL4, ZBED2, ZBED6, ZBTB25, ZBTB48, ZBTB7C, ZC3H12A, ZC3H12C, ZCCHC12, ZCCHC4, ZDBF2, ZDHHC22, ZDHHC9, ZFP57, ZFP92, ZFPM1, ZFYVE1, ZGLP1, ZMAT1, ZMAT4, ZMIZ2, ZNF114, ZNF121, ZNF142, ZNF154, ZNF160, ZNF185, ZNF197, ZNF208, ZNF219, ZNF257, ZNF275, ZNF28, ZNF296, ZNF319, ZNF347, ZNF37A, ZNF385A, ZNF385C, ZNF417, ZNF462, ZNF468, ZNF470, ZNF483, ZNF488, ZNF490, ZNF528, ZNF550, ZNF561, ZNF563, ZNF584, ZNF600, ZNF608, ZNF665, ZNF667, ZNF699, ZNF704, ZNF746, ZNF761, ZNF813, ZNF816, ZNF850, ZNF862, ZNF888, ZNF91, ZNFX1, ZNRF3, ZP3, ZSCAN20, ZXDB
Column: aaw0946_Tables_S1_to_S4.xlsx-Supplement_Table_I-Genes_Upregulated_by_p63_in_fibroblasts
Caption: Table S1

Genes (2075): A4GALT, ABCA1, ABCA12, ABCA2, ABCA6, ABCA7, ABCC11, ABCG1, ABCG2, ABCG4, ABHD14A, ABHD15, ABHD3, ABLIM1, ABLIM2, ACAT2, ACBD4, ACHE, ACKR3, ACLY, ACOX1, ACP5, ACSL1, ACSS2, ADAD2, ADAM15, ADAM7, ADAM8, ADAMTS14, ADAP2, ADCY3, ADGRA1, ADGRB1, ADGRF1, ADGRF4, ADGRG1, ADORA2B, ADPRHL1, ADRA2B, ADRA2C, ADSS1, AFAP1L1, AFDN, AFMID, AGAP1, AGAP3, AGBL5, AGPAT2, AGR3, AHDC1, AHNAK2, AIF1L, AIRE, AK1, AKAP1, AKAP19, AKR1C1, AKR1D1, AKR7A3, AKT1, ALDH3A1, ALDH3A2, ALDOC, ALG12, ALOX12B, ALOXE3, ALPG, ALPP, ALS2CL, AMACR, AMN, AMPD3, ANGPTL2, ANKDD1B, ANKMY1, ANKRD13B, ANKRD24, ANKRD53, ANKRD63, ANKRD65, ANO1, ANO4, ANO8, ANO9, ANXA8, ANXA8L1, ANXA9, AOC1, AP1M2, AP1S3, AP5B1, APC2, APLN, APOA1, APOA4, APOBR, APOE, APOL4, AQP1, AQP3, AQP5, AQP6, AQP7, ARAP1, ARAP2, ARC, ARG1, ARHGAP23, ARHGAP25, ARHGAP26, ARHGAP27, ARHGAP30, ARHGAP39, ARHGAP40, ARHGAP42, ARHGAP44, ARHGAP45, ARHGEF10, ARHGEF10L, ARHGEF16, ARHGEF19, ARHGEF26, ARHGEF6, ARID3B, ARK2C, ARL11, ARRB1, ARRDC2, ARSI, ART5, ASAP2, ASCL2, ASCL5, ASIC3, ASPG, ASPNAT, ASS1, ASTL, ASTN1, ATAD3C, ATG16L1, ATG9B, ATP1A1, ATP1A3, ATP1B2, ATP23, ATP2A3, ATP5F1D, ATP6V0A1, ATP6V0C, ATP6V0D1, ATP9B, AUTS2, AVP, AXIN2, AZGP1, B3GALT4, B3GALT5, B3GNT2, B3GNT7, B3GNT8, B4GALNT2, B4GALNT3, B4GALNT4, BAD, BAG1, BAHD1, BAIAP2, BAIAP2L2, BAIAP3, BARX1, BBS7, BCAM, BCAS1, BCL2L11, BCL3, BCL6B, BCL7A, BCL9L, BCR, BDKRB2, BEST2, BHLHE23, BHLHE40, BICD2, BICDL1, BIN1, BLCAP, BLOC1S3, BLVRB, BMF, BMP1, BMP6, BMP8A, BMP8B, BNIPL, BRD3, BRF1, BRINP2, BSG, BSN, BSPRY, BTBD8, BTBD9, BTC, C10orf105, C10orf95, C11orf21, C14orf132, C16orf54, C1QL3, C1QTNF12, C1QTNF6, C1orf116, C1orf21, C1orf210, C20orf204, C5AR2, C6orf132, C6orf15, C7orf57, CA4, CA6, CABLES2, CACNA1G, CACNA1H, CACNA1I, CACNA1S, CACNA2D2, CACNB1, CACNG4, CACNG8, CADM4, CALCOCO1, CALHM1, CALML3, CALML5, CALY, CAMK2A, CAMK2B, CAMKK2, CAMSAP3, CAPN1, CAPN3, CAPN5, CAPN8, CARD10, CARMIL3, CARNS1, CARS1, CASKIN1, CASKIN2, CASP10, CAST, CASTOR1, CASZ1, CAT, CBARP, CBFA2T3, CBX4, CCDC12, CCDC120, CCDC13, CCDC146, CCDC197, CCDC24, CCDC6, CCDC68, CCDC74B, CCDC85C, CCER2, CCK, CCN6, CCNI2, CCRL2, CCS, CD14, CD24, CD300C, CD5, CD52, CD55, CD58, CD7, CD79A, CD81, CD9, CDA, CDC34, CDC42BPG, CDC42EP4, CDC50B, CDCP1, CDH1, CDH15, CDH16, CDH23, CDH24, CDH3, CDHR1, CDHR5, CDK18, CDK2AP2, CDK5, CDKN1C, CDON, CDS1, CDSN, CEACAM5, CEACAM6, CEACAM7, CEBPA, CEBPB, CEL, CELF4, CELSR1, CELSR2, CENPW, CENPX, CEP131, CEP170B, CEP76, CERS1, CES2, CES4A, CFAP100, CFAP251, CFAP65, CFAP74, CFD, CFTR, CGN, CGNL1, CHAD, CHADL, CHD5, CHD7, CHGA, CHI3L1, CHMP4C, CHRD, CHRM1, CHRM4, CHRNA3, CHRNA4, CHRNB4, CHST1, CHST11, CHST15, CHST3, CHSY1, CIB3, CIC, CIDEA, CILP, CILP2, CIMAP2, CIPC, CISH, CITED4, CKB, CKM, CKMT1A, CKMT1B, CLC, CLCA2, CLCN2, CLCN5, CLDN4, CLDN5, CLDN7, CLEC3B, CLIC3, CLIC5, CLIP1, CLMB, CLN3, CLN8, CLSTN1, CLTB, CLU, CMIP, CNFN, CNGA1, CNKSR1, CNNM3, CNNM4, CNTFR, COBL, COL11A2, COL17A1, COL18A1, COL21A1, COL23A1, COL4A3, COL6A1, COL9A3, CORO1A, CORO2A, COX6A1, COX6B2, COXFA4L2, CPA4, CPAMD8, CPLX1, CPLX2, CPNE6, CPNE9, CPS1, CPSF1, CPT1A, CRABP2, CRACR2B, CRB2, CRB3, CRCT1, CREG1, CREG2, CRHBP, CRIP1, CRIP2, CRIP3, CRLF1, CRNN, CROT, CRYBA2, CRYBG2, CRYM, CSDC2, CSF1R, CST1, CST11, CST2, CST3, CST4, CST6, CSTA, CSTB, CTDP1, CTH, CTNND1, CTSD, CTSH, CTSS, CTSV, CTSW, CTXN1, CX3CL1, CXADR, CXCL16, CXXC1, CXXC5, CYB561D1, CYFIP2, CYGB, CYP1A1, CYP1B1, CYP24A1, CYP2S1, CYP2W1, CYP4B1, CYP4F11, CYP4F22, CYSRT1, CYTH1, DAB2IP, DAG1, DAGLA, DAGLB, DAPP1, DBH, DBNDD2, DCHS1, DCXR, DDAH2, DDR1, DEAF1, DEDD2, DEF8, DEFB1, DEGS2, DENND1C, DES, DGAT1, DGAT2, DGCR2, DGKQ, DHCR7, DHRS1, DHRS3, DIO3, DIPK1C, DISP2, DKK4, DLK1, DLK2, DLL1, DLX3, DLX4, DMBT1, DMKN, DNAAF3, DNAH2, DNAH6, DNAJC15, DNASE1L2, DNM1, DNM2, DNPEP, DNPH1, DOC2A, DOC2B, DOK4, DOK7, DPEP1, DQX1, DRAP1, DRC11L, DRC7, DRC9, DRGX, DRP2, DSC2, DSC3, DSG1, DSG3, DSP, DTX2, DUOX1, DUOX2, DUOXA1, DUOXA2, DUSP18, DUSP7, DUSP8, DUSP9, DVL1, DYNLT3, DYSF, E2F2, E4F1, ECEL1, EDAR, EDN2, EEF1A2, EEIG1, EEPD1, EFCAB10, EFNA1, EFNA2, EFNA3, EFNA4, EFNB1, EFR3B, EGLN3, EHBP1L1, EHF, EIF2AK3, EIF4E3, EIF6, ELAVL3, ELF3, ELF4, ELFN1, ELFN2, ELOVL1, ELOVL7, EME2, EML1, EN2, ENDOD1, ENTPD2, ENTPD3, ENTPD8, EPB41, EPB41L1, EPB41L4B, EPCAM, EPHA8, EPHB2, EPHB3, EPHB6, EPHX3, EPM2A, EPN1, EPN3, EPPK1, EPS8L1, EPX, ERF, ERFE, ERMP1, ERVV-2, ESAM, ESPN, ESRP1, ESRP2, ESS2, ESYT2, ESYT3, ETHE1, ETV3, ETV4, ETV7, EVPL, EVPLL, EXOC3L1, EXOC3L2, EXOC3L4, EXPH5, F11R, F12, F2RL1, FA2H, FABP3, FADS3, FAM107A, FAM110A, FAM135A, FAM149A, FAM178B, FAM180B, FAM20A, FAM25A, FAM3B, FAM53B, FAM89B, FANCE, FARP2, FASN, FAXDC2, FBLN2, FBP1, FBRSL1, FBXL16, FBXL6, FBXO2, FBXO22, FBXO25, FBXO27, FBXO31, FBXO46, FCGBP, FERMT1, FGD3, FGF17, FGF18, FGF19, FGF22, FGF4, FGFBP1, FGFBP2, FGFR3, FGFR4, FGFRL1, FGR, FHAD1, FHDC1, FHIP1A, FHIP1B, FKBP1B, FLG, FLNB, FLRT1, FLRT2, FLRT3, FLVCR2, FMO4, FOLR1, FOLR3, FOSL2, FOXA3, FOXC1, FOXH1, FOXL2, FOXN1, FOXO4, FOXO6, FOXQ1, FOXS1, FRMD4B, FRMD8, FRRS1, FSCN1, FSTL3, FTCD, FUT1, FUT7, FXYD1, FXYD3, FXYD6, FYB1, FYN, FZR1, GAA, GABRD, GABRE, GAK, GAL, GALNT14, GALR2, GANC, GAREM1, GAS2L2, GAS7, GAST, GATA5, GBP6, GBX1, GCNT3, GDAP1, GDF9, GDPD2, GDPD5, GFER, GFOD1, GFPT2, GFUS, GGT6, GGT7, GIPR, GIT1, GJA4, GJB2, GJB3, GJB4, GJB5, GJB6, GJC2, GLB1L2, GLDN, GLIPR2, GMCL1, GMDS, GNB1L, GNG13, GNGT2, GNPNAT1, GPAT3, GPHN, GPR132, GPR137, GPR153, GPR15LG, GPR160, GPR17, GPR20, GPR35, GPR37L1, GPR83, GPRC5A, GPRC5B, GPRIN2, GPT, GPX2, GPX3, GRAMD2A, GRAMD4, GRAP, GRB7, GRHL1, GRHL2, GRHL3, GRIK3, GRIK5, GRIN1, GRIN3B, GRIP1, GRK5, GRK6, GRM2, GRM4, GRN, GSDMA, GSE1, GSR, GSTP1, GTF2IRD1, GTF3C5, GTPBP3, GUCA2B, H1-10, H2BC5, HAND1, HAP1, HAPLN2, HAPLN3, HAPLN4, HAS1, HBA1, HBA2, HBM, HBZ, HCN3, HECTD3, HEPACAM, HES1, HES2, HHATL, HHIPL2, HIC2, HID1, HLA-DQB1, HMG20B, HMOX1, HNF4A, HOMER3, HOMEZ, HOOK1, HOOK2, HPCA, HPCAL4, HPGD, HPSE, HR, HRH3, HS3ST2, HS3ST6, HS6ST1, HSD11B2, HSD17B8, HSD3B7, HSDL2, HSPA12A, HSPA12B, HSPA1B, HSPA1L, HSPA6, HSPB1, HSPG2, HTRA3, HYAL1, HYAL2, ICOSLG, IFFO2, IFI30, IFITM10, IFNLR1, IGF2, IGFBP2, IGFBP6, IGFL1, IGFN1, IGHMBP2, IGLL5, IGLON5, IGSF3, IGSF9, IGSF9B, IHH, IKZF2, IL16, IL17RA, IL1R2, IL1RN, IL20, IL20RB, IL22RA1, IL23R, IL2RG, IL32, IL34, IL36G, IL36RN, IL6R, IMPDH1, INAVA, INF2, INKA1, INO80C, INPP5D, INPP5J, INSC, INSIG1, INSYN2A, IP6K3, IQANK1, IRAG2, IRF1, IRF6, IRX3, ISG20, ISLR2, ISM2, ITGA3, ITGAM, ITGAX, ITGB4, ITGB7, ITGB8, ITM2A, ITPK1, ITPKC, ITPR3, JAG2, JCAD, JPH3, JPH4, JUNB, JUP, KANK4, KAT5, KAZALD1, KCNF1, KCNG3, KCNH2, KCNH4, KCNIP2, KCNJ12, KCNJ15, KCNJ4, KCNK1, KCNK10, KCNK12, KCNK6, KCNK7, KCNN3, KCNN4, KCNQ2, KCNQ4, KCNS2, KCNV1, KCP, KCTD1, KCTD11, KCTD17, KCTD2, KDF1, KDM1B, KDM4B, KIAA0930, KIAA1671, KIF16B, KIF1A, KIF1C, KIF21A, KIF21B, KIF26A, KISS1R, KIZ, KLB, KLC3, KLF10, KLF13, KLF3, KLF4, KLF9, KLHDC9, KLHL2, KLHL21, KLHL26, KLHL3, KLHL30, KLHL35, KLHL40, KLHL6, KLK1, KLK10, KLK11, KLK12, KLK13, KLK14, KLK15, KLK5, KLK6, KLK9, KLRG2, KPRP, KRABD5, KREMEN1, KREMEN2, KRT1, KRT13, KRT14, KRT15, KRT16, KRT17, KRT23, KRT27, KRT3, KRT4, KRT5, KRT6A, KRT6B, KRT6C, KRT71, KRT77, KRT78, KRT79, KRT8, KRT80, KRT85, KRTDAP, KY, L3MBTL1, LAD1, LAMA3, LAMA5, LAMB3, LAMC2, LAMTOR4, LAPTM5, LARGE1, LARGE2, LCN10, LCN12, LCN2, LCN6, LDLR, LDLRAD1, LEFTY2, LETM1, LFNG, LGALS4, LGALS7, LGALS7B, LGALS9, LGALS9C, LGALSL, LGI3, LGR5, LHFPL2, LHX3, LHX6, LIG1, LILRA3, LILRB2, LIM2, LIMS2, LINGO1, LKAAEAR1, LLGL1, LLGL2, LMNTD2, LMO2, LMTK1, LMTK2, LMTK3, LNX2, LOC728743, LONRF1, LOXL1, LPAR5, LPCAT3, LPCAT4, LPO, LRBA, LRP11, LRPAP1, LRRC2, LRRC26, LRRC37A3, LRRC56, LRRC71, LRRC8A, LRRC8B, LRRC8E, LRRN2, LSM7, LSMEM2, LSP1, LSR, LTA, LTB4R, LTB4R2, LTBP3, LTBP4, LTF, LTN1, LUZP4, LY6D, LY6G6C, LY6G6D, LY6G6F, LYNX1, LYPD2, LYPD3, LYPD5, LYSMD4, MAB21L4, MAD1L1, MAFA, MAFB, MAL, MAL2, MALL, MAP2, MAP3K11, MAP3K14, MAP3K21, MAP3K9, MAP7, MAP7D1, MAPK13, MAPK8IP2, MAPKAPK3, MARK4, MARVELD3, MAST4, MAT1A, MATK, MATN2, MB, MBNL3, MCF2L, MCF2L2, MCOLN1, MDFI, MED29, MEGF9, MELTF, METRN, METRNL, MFN2, MFSD2A, MFSD2B, MGAT3, MICAL3, MICALL2, MIDEAS, MIDN, MIEF2, MIEN1, MIF4GD, MINDY1, MINK1, MIOX, MIP, MISP, MKNK1, MKNK2, MKRN2OS, MLC1, MLF1, MMP15, MMP25, MMP28, MMRN2, MN1, MNMIP1, MOB3B, MOB3C, MPIG6B, MPND, MPPED1, MPV17L2, MPZL2, MPZL3, MRGPRE, MRGPRF, MROH6, MRPL21, MRPL34, MRPL39, MRPS18A, MSLN, MSMO1, MSRB1, MT4, MUC12, MUC2, MUC3A, MUC4, MUC5AC, MUCL3, MVD, MXD1, MYBPC3, MYBPH, MYEOV, MYH14, MYH6, MYL11, MYL7, MYO15A, MYO15B, MYO18A, MYO1A, MYO1E, MYO1G, MYO5B, MYO5C, MYO7A, MYOM2, MYORG, MYRF, MYT1, N4BP3, NACAD, NADSYN1, NAGPA, NAPRT, NARF, NATD1, NBDY, NBEAL2, NCAN, NCCRP1, NCF2, NDE1, NDNF, NDRG1, NDRG4, NDUFS7, NEBL, NECAB2, NECTIN1, NECTIN4, NFATC1, NFATC2, NGEF, NGFR, NHERF1, NHERF2, NHLRC3, NHSL1, NHSL3, NINJ1, NIPAL2, NIPAL4, NKD1, NKPD1, NKX6-2, NLRC3, NMB, NMRK2, NODAL, NOL4L, NOS3, NOTCH3, NOXO1, NPC2, NPNT, NPPC, NPTX1, NPTXR, NPW, NPY1R, NPY4R, NRARP, NRBP2, NRG2, NSDHL, NSG1, NSMF, NTF3, NTF4, NTRK1, NTRK3, NTSR1, NUCB1, NUMBL, NUP62CL, NXF3, NXT2, NYNRIN, OAF, OCA2, ODC1, OLFML1, OLFML2A, OPTC, OSBP2, OTOF, OTOP3, OTP, OTUB1, OTUD1, OTUD7A, OVOL1, P2RX7, P2RY1, P2RY2, P2RY6, PACSIN1, PADI1, PADI2, PADI3, PAEP, PAF1, PAFAH1B3, PAK4, PAK6, PALMD, PAMR1, PAPLN, PAQR4, PAQR7, PARD6G, PARVG, PASK, PATJ, PATL2, PAX2, PAX6, PC, PCDH1, PCDH12, PCDH7, PCMTD1, PCSK1N, PCSK9, PDC, PDE2A, PDGFB, PDK2, PDLIM2, PDLIM4, PDXK, PDZD2, PDZK1IP1, PEAR1, PEDS1, PEG3, PEMT, PEPD, PER3, PERM1, PERP, PFKFB4, PGAP2, PGC, PGLYRP3, PHACTR3, PHAF1, PHGR1, PHLDA2, PHLDB3, PHOSPHO1, PHYHIP, PI16, PIGN, PIGR, PIK3AP1, PIK3C2B, PIM1, PIP4K2C, PIPOX, PIR, PITPNC1, PITPNM1, PITPNM2, PITPNM3, PITX1, PJA1, PKIB, PKLR, PKNOX2, PKP1, PKP3, PLA2G15, PLA2G3, PLA2G4A, PLA2G4D, PLA2G4E, PLA2G4F, PLAAT2, PLAC9, PLBD2, PLCB3, PLCD1, PLCD3, PLCD4, PLCG2, PLCH2, PLEC, PLEK2, PLEKHA1, PLEKHA6, PLEKHB2, PLEKHF1, PLEKHG3, PLEKHG5, PLEKHG6, PLEKHH1, PLEKHM1, PLEKHM3, PLEKHN1, PLIN4, PLK5, PLLP, PLP2, PLPP1, PLS1, PLVAP, PLXNA2, PLXNA4, PLXNB1, PMEPA1, PNMA1, PNOC, PNP, PNPLA1, PNPLA2, POC1A, PODNL1, PODXL, POLH, POLR2A, POLR2F, POMGNT2, POPDC1, PORCN, POU2F3, POU4F1, PPARD, PPARGC1B, PPIP5K1, PPL, PPM1L, PPM1N, PPP1R13B, PPP1R16A, PPP1R16B, PPP1R1B, PPP1R3G, PPP1R7, PPP1R9A, PPP2R2B, PPP2R2C, PPP2R5A, PPT2, PRAP1, PRB1, PRB2, PRB4, PRCD, PRCP, PRDM15, PRF1, PRICKLE3, PRICKLE4, PRKCD, PRKCZ, PRKD2, PRMT2IP, PROC, PROCR, PRODH, PROM2, PROS1, PROSER2, PRPSAP2, PRR15, PRR35, PRRG2, PRRG4, PRRT2, PRRT4, PRSS22, PRSS3, PRSS56, PRSS8, PRTN3, PSAPL1, PSCA, PSD4, PSG7, PSORS1C1, PSTPIP1, PTAFR, PTGDS, PTGER1, PTGES, PTHLH, PTK2B, PTP4A3, PTPN3, PTPRE, PTPRU, PTRH1, PUSL1, PVALEF, PWWP2B, PXDNL, PYGB, PYGL, PYGM, PYY, QRICH2, RAB11FIP4, RAB37, RAB3IP, RAB40C, RAB5IF, RAB7A, RAC2, RAD9A, RAET1L, RALGAPA1, RALGDS, RAP1GAP, RAP1GAP2, RAPGEF3, RAPGEF4, RAPGEFL1, RARA, RARG, RASAL1, RASD1, RASGRF2, RASIP1, RASL12, RASSF10, RASSF5, RASSF6, RASSF7, RBM38, RBM47, RBP4, RCOR2, RD3, RDH12, RDH13, REEP1, REEP4, RELT, REM1, RET, RETREG1, RFX1, RGCC, RGL3, RGMA, RGS10, RGS20, RGS9, RHBDF2, RHBDL1, RHBDL2, RHBG, RHCG, RHOD, RHOF, RHOU, RHOV, RHPN1, RHPN2, RILP, RIMBP2, RIMBP3, RIMKLA, RIMS4, RIPK3, RIPK4, RMC1, RMDN3, RNASE12, RNASE7, RNF125, RNF128, RNF167, RNF185, RNF208, RNF223, RNF225, RNF39, ROGDI, ROM1, RPIA, RPL3L, RPP25, RPS6KA5, RPTN, RRAD, RRP9, RTL10, RTN2, RTN4R, RTN4RL2, RUNDC3A, RXRA, RYR1, S100A10, S100A14, S100A2, S100A3, S100A7, S100A7A, S100P, SAC3D1, SACK1A, SACK1B, SACK1C, SACK1F, SACK1G, SACK1H, SALL1, SBF1, SBK1, SBNO2, SBSN, SBSPON, SCAMP2, SCAND3, SCARA5, SCEL, SCGB3A1, SCN3B, SCN4A, SCNN1A, SCNN1B, SCNN1D, SCNN1G, SCRIB, SCRT1, SCUBE1, SCUBE2, SDC1, SDR9C7, SEC14L2, SEC14L6, SEL1L3, SEMA3B, SEMA3F, SEMA3G, SEMA4B, SEMA4D, SEPTIN8, SERINC2, SERINC5, SERPINA1, SERPINA12, SERPINB5, SETD1B, SFN, SFTPA1, SFTPA2, SFTPC, SFTPD, SGCA, SGSM1, SH2D2A, SH2D3A, SH3BP1, SH3BP2, SH3GLB2, SH3RF2, SH3TC1, SH3TC2, SHANK1, SHANK2, SHANK3, SHD, SHE, SHISA4, SHISA7, SHISAL1, SHISAL2B, SHMT1, SIDT2, SIGLEC1, SIGLEC15, SIGLEC9, SIRT2, SIRT6, SIRT7, SLAMF9, SLC10A6, SLC12A6, SLC12A7, SLC13A5, SLC14A2, SLC16A5, SLC17A7, SLC22A23, SLC22A5, SLC25A26, SLC25A29, SLC25A37, SLC27A4, SLC28A3, SLC29A1, SLC29A2, SLC29A3, SLC2A13, SLC2A5, SLC2A8, SLC2A9, SLC31A2, SLC34A2, SLC35E4, SLC35F3, SLC38A3, SLC38A8, SLC38A9, SLC39A4, SLC44A4, SLC45A4, SLC46A1, SLC46A2, SLC46A3, SLC47A2, SLC48A1, SLC49A4, SLC4A11, SLC50A1, SLC51B, SLC52A3, SLC5A10, SLC5A5, SLC67A1, SLC68A1, SLC6A12, SLC6A19, SLC6A3, SLC6A4, SLC6A7, SLC6A8, SLC6A9, SLC7A4, SLC7A8, SLC8A2, SLC8B1, SLC9A2, SLC9A3, SLCO2A1, SLCO2B1, SLCO4A1, SLFN13, SLPI, SLURP1, SLX9, SMAD7, SMAP1, SMCO4, SMIM10L2A, SMIM24, SMIM5, SMOX, SMPD3, SMPDL3A, SNAP47, SNED1, SNX21, SORBS1, SORL1, SOST, SOWAHB, SOX13, SOX15, SOX18, SOX21, SOX7, SOX8, SOX9, SP6, SPAG1, SPATC1L, SPDEF, SPIB, SPINK1, SPINK5, SPINT1, SPINT2, SPMIP6, SPNS2, SPOCK2, SPON2, SPRR1B, SPRR2D, SPRR2E, SPRR3, SPRYD3, SPRYD4, SPSB3, SPTLC3, SPTSSB, SRC, SRCIN1, SRL, SRPX, SSBP3, SSH3, SSTR3, SSTR5, ST14, ST3GAL4, ST6GALNAC1, ST6GALNAC2, STAB1, STAC2, STAP2, STARD10, STARD5, STARD8, STK10, STK11, STMN4, STRA6, STUM, STX11, SULT1A1, SULT1C3, SULT2B1, SUN2, SYK, SYN1, SYNE2, SYNGR2, SYNGR3, SYT2, SYT7, SYTL1, TAC3, TACC2, TACSTD2, TAF3, TAF4, TAMALIN, TAS1R3, TBATA, TBC1D10A, TBC1D14, TBC1D2, TBC1D22A, TBC1D26, TBX1, TCEA2, TCF24, TCF7, TCHH, TCN2, TDRP, TEDC1, TEF, TENM2, TENT5B, TESK2, TEX264, TFCP2L1, TFEB, TGFA, TGM1, TGM3, TGM5, TGM6, TH, THAP11, THBD, THEM5, THEM6, TIAM1, TIE1, TIMP1, TIMP2, TINF2, TIPE3, TJP3, TLE1, TLE3, TLR10, TLR6, TLR8, TLX2, TM4SF19, TM7SF2, TMBIM1, TMC4, TMC6, TMC7, TMC8, TMEM120B, TMEM125, TMEM132A, TMEM134, TMEM151A, TMEM161A, TMEM191B, TMEM229B, TMEM237, TMEM265, TMEM278, TMEM37, TMEM40, TMEM51, TMEM52, TMEM54, TMEM59L, TMEM63B, TMEM63C, TMEM79, TMEM80, TMEM92, TMIE, TMIGD3, TMOD1, TMPRSS2, TMPRSS5, TMSB4Y, TNF, TNFAIP1, TNFAIP2, TNFRSF21, TNFRSF25, TNFRSF8, TNFSF10, TNIP1, TNIP2, TNK1, TNK2, TNNC1, TNNI3, TNNT1, TNNT2, TNNT3, TNS1, TNS4, TNXB, TOGARAM2, TOLLIP, TOM1, TONSL, TOP1MT, TP53I13, TP63, TP73, TPCN2, TPO, TPPP, TPPP3, TPRA1, TPRG1L, TPRN, TPSAB1, TPSB2, TPSD1, TRABD2A, TRAF3IP2, TRARG1, TREH, TREM2, TRH, TRIM11, TRIM29, TRIM3, TRIM31, TRIM36, TRIM47, TRIM7, TRPM5, TRPM6, TRPV6, TSEN54, TSKU, TSNARE1, TSPAN1, TSPAN10, TSPAN11, TSPAN14, TSPAN15, TSPAN17, TSPAN32, TSPAN33, TSPAN9, TSPO, TST, TTC22, TTC39A, TTC39B, TTYH1, TTYH2, TUBA4A, TUBB8, TUFT1, TUSC1, TUSC2, TYK2, TYRO3, UBE3D, UCN2, UGT2B17, ULK1, ULK3, UMPS, UNC13A, UNC13D, UNC45B, UNC5B, UNC5CL, UPK1B, UPK2, UPK3B, UQCC5, USF1, USH1C, USP2, USP35, USP54, UTF1, VAMP8, VANGL2, VASN, VAV2, VCAN, VDR, VEGFA, VENTX, VGF, VIL1, VIPR1, VIPR2, VPS13B, VSIG10, VSIG10L, VSIG2, VSIG8, VSIR, VWA1, VWF, WDFY2, WDFY4, WDR47, WDR91, WFDC12, WFDC5, WFIKKN1, WFIKKN2, WIPF3, WNT11, WNT16, WNT2B, WNT3A, WNT4, WNT7B, WNT9A, WNT9B, WRAP73, WWP1, XG, XIRP1, XPNPEP2, YPEL2, ZBED2, ZBTB42, ZBTB46, ZBTB48, ZBTB7A, ZBTB7B, ZBTB7C, ZC3H12A, ZCCHC4, ZDHHC13, ZDHHC3, ZDHHC9, ZFAND2A, ZFP36L2, ZFPM1, ZFYVE28, ZMAT5, ZMIZ1, ZNF114, ZNF165, ZNF18, ZNF185, ZNF219, ZNF296, ZNF324, ZNF33A, ZNF365, ZNF385A, ZNF385C, ZNF395, ZNF423, ZNF467, ZNF469, ZNF488, ZNF524, ZNF554, ZNF57, ZNF608, ZNF664, ZNF706, ZNF750, ZNRF3
Column: aaw0946_Tables_S1_to_S4.xlsx-Supplement_Table_2-Genes_Upregulated_by_p63_Klf4_in_fibroblasts
Caption: Table S1

Paper: PMC6494499 (part 1 of 2)
